Paper: PMC12882131
Source: Rummagene, which extracts columns of genes from supplementary tables. Genes are given as human symbols even where the study used another organism, and not in the table's order.

Column: 12885_2025_15524_MOESM1_ESM.docx-0-checkpoint_genes
Genes (47): NRP1, CD274, TNFRSF9, TNFSF18, CD40LG, IDO2, CTLA4, HHLA2, CD200, TNFRSF18, LAIR1, ICOSLG, HAVCR2, CD27, LAG3, BTLA, KIR3DL1, LGALS9, CD276, TNFSF4, PDCD1, TNFRSF14, IDO1, BTNL2, TIGIT, TNFRSF8, ADORA2A, TNFSF14, CD40, ICOS, CD44, CD48, CD244, TMIGD2, CD28, CD86, TNFRSF4, VSIR, CD160, VTCN1, CD80, CD200R1, PDCD1LG2, TNFSF9, TNFSF15, CD70, TNFRSF25

Column: 12885_2025_15524_MOESM1_ESM.docx-0-immune_chemokine_genes
Genes (40): CCL19, CCL26, CXCL17, CXCL16, XCL2, CCL2, CCL11, CCL18, CCL7, CXCL2, XCL1, CXCL10, CCL13, CCL22, CXCL11, CCL15, CCL17, CCL27, CCL1, CCL4, CXCL13, CCL24, CXCL1, CXCL12, CCL28, CXCL5, CCL14, CCL5, CCL25, CX3CL1, CCL3, CXCL3, CCL16, CXCL8, CXCL6, CCL20, CCL21, CCL23, CXCL14, CXCL9

Column: 12885_2025_15524_MOESM1_ESM.docx-0-MHC_molecule_genes
Genes (20): HLA-DPB1, HLA-DMB, HLA-E, HLA-B, TAP1, HLA-DOB, B2M, HLA-DPA1, TAP2, HLA-C, HLA-DOA, TAPBP, HLA-DQB1, HLA-G, HLA-DRB1, HLA-DRA, HLA-DMA, HLA-DQA1, HLA-F, HLA-A

Column: 12885_2025_15524_MOESM1_ESM.docx-0-immune_receptor_genes
Genes (18): CXCR3, CCR1, CXCR5, CXCR6, CCR4, CXCR1, CCR7, XCR1, CXCR2, CCR2, CCR6, CX3CR1, CXCR4, CCR3, CCR9, CCR10, CCR8, CCR5

Column: 12885_2025_15524_MOESM1_ESM.docx-0-immune_stimulator_genes
Genes (14): TNFRSF8, TNFRSF17, TNFRSF4, TNFSF13, TNFRSF14, TNFSF13B, TNFRSF25, TNFSF18, TNFSF15, TNFRSF18, TNFRSF9, TNFSF9, TNFSF14, TNFSF4

Column: 12885_2025_15524_MOESM1_ESM.docx-2-gene
Genes (15): GOLGA8A, SLC25A27, MAMDC4, GOLGA8B, CCN6, REC8, LTB4R, HSF4, SLFN13, HOXA2, NNAT, FADS2, RNF207, NPIPB15, CCDC88B
